Paper: PMC13719024
Gene lists read by software from the paper's tables and supplementary files (Rummagene). Names were converted to human gene symbols, whatever the organism studied; row order is not kept.

Column: pone.0361601.s006.xlsx-Supplementary_Table_6-Supplementary_Table_6_FDR-significant_genes_identified_by_MAGMA_gene-based_analysis
Genes (1440): VANGL2 LRRC36 AMPD3 SOAT2 SP5 ZMYND10 HEMK1 BCL2L11 CARMIL2 EBF2 TUT1 KIAA0586 RXRG ANKK1 TMEM165 HOXC9 MGA FNDC3A NUP37 SBF2 KLHL5 L3MBTL3 TRUB1 SPPL2C HOXD1 MACIR PEAR1 OVOL1 XRCC1 RGS12 KCNRG PEPD PADI2 PLEKHG3 CIC AKT2 GCDH INPP5J CCDC92 TCTA PLPPR3 ATP8A1 RPL23 OPLAH CATSPERZ LRP5 PDE3B TBC1D13 ZNF800 KCNQ1 CCDC157 MAFF TRMT11 ARMC2 OPRL1 CTDNEP1 PML MTMR9 LLGL1 TBX10 HOXC5 HSPA4 MAMSTR PDCL2 LCAT QRICH1 ROCK2 THBS2 ARL15 PTPN23 JMJD7 PLA2G3 CREB1 POM121 SLC43A1 VPS13C KREMEN1 SHISA7 TPCN2 XKR6 EIF5B LDHA ABI3BP JPH4 FANCL CMSS1 TMEM245 FRS3 CA9 DSTYK PLD1 HOXC4 MSMO1 C3orf70 TNRC6A MAP2K2 WNT16 LRRN4CL SSBP4 BTRC ZNF263 BOLL KDM5A MRPL38 SIK2 COL4A2 MED15 HOXB2 ERC1 TOP3A KLHDC8B GLS2 HMGCS2 TMEM53 IRF2BP1 QRICH2 KDM1A CCDC117 H1-8 ABLIM3 SMCR8 CDADC1 PPP3R1 WDR6 SEZ6 PPP1R21 IRX1 TRIM32 CUEDC1 PLCG1 LOXL1 RBPJ TBC1D28 COQ8A SLC6A13 PLEKHM1 NEIL2 COL7A1 MYEOV DDB2 RAMP2 MPHOSPH9 ZNF850 EIF2B1 TP53 RANBP3L IKBIP RIC8B SEMA3D ASAP2 RILPL2 HOXC13 PPARG ROM1 TRIM72 COPA APEH AMT ARPP21 MFAP2 SLC13A2 RAB3A ZNF664 TXNDC9 ADAMTSL3 ERP44 SCYL1 DLL4 VRK2 PHF7 NDUFS4 TTC12 DLD ZNF799 H6PD THADA EEF1G CAVIN1 GFY PRR19 SIPA1 OAS2 IRGQ IFFO1 SIX5 SHROOM1 FGF1 PLAAT5 CALCRL MAPKAPK3 OPN1SW RNF123 HRH1 TMEM60 CYB561D2 ACOXL DCAF8 HOXA2 PITPNB ARID4A CHST10 TMEM131 SEH1L ZCCHC10 MPV17L2 DRD2 HSPA6 CRHR1 EEF1AKMT3 CREB3L2 SSPN RSBN1L DUSP1 DEFB135 GIN1 CACNA2D2 NKAPD1 MMP14 PLD6 MECOM NIM1K SPATA12 THRA BMAL2 SH3PXD2B TNFAIP8 TBC1D10A PARPBP TBXT KCNJ15 NPR3 TAOK1 PTGDR FLRT1 PLEC USP4 CLIC5 SMAD2 PPP6C BYSL ABCB5 ZNF460 RASIP1 CEP70 PPP2R5A SMARCA4 AZU1 TACC2 COPB1 DOCK6 DIXDC1 WNT2 NCOA1 DNM3 ASZ1 DAPK3 TMEM258 LTBP2 TEX9 ITGB3 HCAR1 SRD5A3 DNASE1L3 MUC1 ANXA5 LYSMD4 SDHB GSK3A ERG SPICE1 STYXL1 SEPSECS IL12RB1 HOXD3 RP1L1 IGF2BP2 EFNB2 GMIP ASB8 LY86 TMEM8B MATN2 GABPB1 ADAMTS8 RMDN3 MFHAS1 ILF3 SELENOM MAGI2 HECW2 MPRIP MYH6 LRP8 TRIM65 ERF WNT4 PDE4C CLIP1 RFPL1 ZBTB35 ACVR1C HYAL1 PNO1 SSRP1 PPP1R14B ATAD2B BECN1 ZFP36L2 AKIP1 NNT LEAP2 RFNG PAM16 LEPR KDM3B BNC2 EMILIN2 CCDC146 TLN2 PINLYP CTSB NFE2L3 RTRAF DNAH1 MTFR1L BCKDHB AQP1 IGF2 ZHX3 HDAC5 XPO7 KLHL24 CTDSP2 STMN1 GGA3 STX7 PTPRG NDUFS3 UQCC5 CRISPLD1 DEFB136 TRAF2 NOC2L RHOA CDHR4 SFMBT1 SPRYD3 COP1 CFAP65 MYO9B KCTD19 FOXJ1 ADH6 CFAP44 TCF4 ARMC8 CFH INVS MVP NEK4 KPNA3 SHARPIN FOXN1 PIDD1 IRX6 ZNF354C SRRM5 SF3A1 STXBP4 BSCL2 FCHO1 COL6A1 DNAL4 SRPK2 FILIP1L MTREX LSM4 RAD51 MAEA MBD4 EEF1B2 ZCCHC8 AGO1 DCAF7 GAK PLPP1 SOWAHA ACOT12 ZNF366 IGF1 STAT5B ZNF318 LCTL ZNF576 CTSK LY75 HAUS8 ARHGEF26 TCTN2 BBX NFATC1 HSPBP1 HOXA10 NSF GAL3ST1 HLX ATP6V0D1 TMEM145 NBEAL2 ACTR3 SPCS1 CPA1 U2SURP RUFY4 PKD1 NEK6 UVSSA TFAP4 RREB1 ATP13A2 KCNN3 DENND2B RACK1 MCOLN2 SLC22A7 PTCH2 CRYAB MYO15A MMP24 CCDC88B BCL2 KCNJ11 ABCG4 DNAH10 HIP1R HOXA9 ANAPC10 HINT3 HOXC11 PLAG1 PRR5L CDC25C MPDU1 C14orf39 SNAP47 FLCN MTHFR PGAP6 CMIP SLC25A21 HOXA11 MEIS1 LTO1 DPY19L3 EVPLL CRADD SUFU GAPVD1 AGO4 RPL32 SLC26A1 TRIM52 TRAIP CEBPG PCNX3 DCST2 LAT2 SBNO1 TOM1 EIF1AD ZFP91 PHOSPHO1 WARS2 NCKIPSD OR13J1 LTK TIGD2 DTNB CFTR CALCR PPP2R1B SLC35G6 LUC7L2 WIZ FAM167A POR PTEN NRIP3 KCNT2 CYTIP RAI1 UBE2G1 BMP2 NUP155 ODF2L SLC36A3 CORO7-PAM16 CEBPA EHBP1L1 COL6A2 VPS53 LMX1B ASCL3 CCZ1B JMJD4 ARID5A WIPI1 NFIX C1QTNF7 TNKS DCP1B YWHAE GMPPB SPOUT1 TSFM PARP8 RELA PDE8B CCDC106 SDHD HNRNPR ADAM17 SLC12A4 RPUSD2 MITF STAB1 CA11 CXXC5 C8orf74 CYP27B1 SMTNL1 PCCA MAPT DRG1 DIABLO IARS1 FN1 CDIP1 C2CD4A ZNRF3 DEFB134 C8orf58 PNPLA2 DCXR DUSP18 DLAT MEIS2 ZFP36L1 CABLES1 MKRN2 EYA2 SGIP1 CACNA1S STAG1 ECM2 REEP2 PRKAR2A FMC1 MLNR ARID5B RFX4 RPS23 KNL1 SACK1E POP5 ASRGL1 SYCE2 TEAD3 PCM1 KCNAB3 HTR1D PEX19 OMG ATG7 HSD11B2 GPAM TYRO3 HOXA4 UBALD1 CISH ITGA9 UBE2D4 MACROD1 SLC44A1 CALU MELTF DDX17 ARHGAP21 AKR1C1 SLC2A10 GIMAP7 BICC1 EVI2B RSPO3 FGFR4 CPA5 LYG2 HTT PLD3 EDC4 IPPK ZNF436 ZBTB37 RPS6KA4 SPHK1 SLC66A3 KIF9 CSKMT SELL CLYBL ANO3 THBS3 VPS35 EFNB3 BLK ANXA2R CPEB4 ABCE1 HOXA3 DDX55 TOMM40 HSPA2 BRD1 CHD3 RHO ZSWIM6 MTRFR EGR1 CCDC136 REV1 PLCE1 NOL8 TBX18 TRAF7 EMX2 NENF LPL SLC25A19 EPC1 ADAMTS9 TIMP4 GPSM1 GPS2 ALS2CL C1orf216 SIPA1L1 EML3 DYM VEGFC BARX1 GRB10 IGFBP3 UQCRQ VPS33A OR5B2 LBHD1 HERC1 SMG6 BSN CELF1 RBL2 SMTN SPTBN5 SIK3 VCP ZNF652 TCF7L2 SYNGR1 RPLP2 TMED2 IL31 AFG2A PTHLH CNTROB NR5A2 C3orf18 DAG1 MAP1S AUH CATSPER4 ALAS1 ESYT3 CAND2 UBXN2A MLXIP NDUFS1 ZNF891 TPM2 HSD17B1 IQCN CLEC16A RIPOR1 ACE ATIC WT1 AKAP11 MLX CORO7 OAF PALM2AKAP2 HARS2 ATOSA CD274 HSPA5 GFOD2 ELL CRIP3 ZFAT MRPS24 ITPR2 DHRS13 CUX1 TBX2 NSMCE2 PCK1 PACC1 WBP2 TFG ZNF341 ADAMTS10 TMIGD2 MED20 PSKH1 PSMA3 NMRAL1 BCL7B COL4A1 RAB11B VPS37B P4HTM ACP2 GRB14 NDUFS2 FLNB SOX7 TREX1 CASQ1 IZUMO1 ARL17B VCAN LAMB1 UNC13D TRIM47 PAPPA2 CYBRD1 CNTLN IL17RD LY75-CD302 STX17 SETBP1 CALR RBBP5 ABCA1 YBX2 TMT1B HERC3 BTAF1 CCDC71 ACADVL CARD9 IP6K1 PLCB3 RNF157 PATZ1 HDIP1 KYAT1 TENM4 CCND1 COL14A1 C22orf31 WDR70 JADE2 CREBZF PLXND1 RASD1 OR2W3 KLF13 ITGB8 STON1-GTF2A1L CDKN2A SNRK CYTL1 DGLUCY IL10RB CLOCK TARDBP C1QTNF3 ZNF148 CPA4 AMY2B RFT1 IPO8 FDXR HOXA7 SHBG DCUN1D2 CLCA2 FTCD UQCC3 THOC5 PAFAH1B2 ELMO3 ZNF385A AKTIP FBF1 VEGFA CMKLR2 SCEL SLC39A8 FLAD1 CDX2 SREBF1 MED9 PIH1D2 MCC ZDHHC11B SLC38A9 CLSPN SLCO4C1 RSPH6A UBA7 HMCES MYO3B BBS12 ATP2B4 AVIL COL8A2 INPP4A MDH2 TSPAN4 MAPKAP1 ALG10 CDC42EP3 TNFRSF19 FUT1 EDEM2 SLC22A25 INO80D DAB2IP GPAA1 CENPW C19orf47 KNTC1 NLRP9 OR6B1 PITPNM2 GANAB SIDT1 TLCD2 TULP1 PNKD COA1 TMCC1 CXCR2 NADK2 SRL FADS1 CYP2R1 RNF20 SFXN2 FDXACB1 MGAT3 CCDC12 AHNAK CC2D1A NCSTN COPG2 CCDC71L FOXA3 TALDO1 DTX1 ITIH1 INO80 ADAMTS2 METTL21A NT5DC2 IL20RB PRRX1 PIK3IP1 H1-7 ME3 PRKCD OGN FLII KIF11 RPS6KA5 IFT38 KIAA1755 RAB26 E2F2 IP6K2 NUDT6 TKT ADCY3 DNAJB1 ENSA PSMB10 SETD2 EPRS1 PHTF2 SOST TBL2 PDE12 BRD3 PEA15 ABCC10 MEF2A NSD1 SF3B2 FUS ELP6 AP3D1 PIK3CB TFPI CAB39L ZNF471 P3H4 TTC9C STAT5A TOMM22 ABHD5 LUZP1 NFE2L2 PRUNE1 RASSF9 DRC3 OMD PINX1 PRDM11 ZDHHC1 PROX1 PDCD6IP ZNF35 TEKT2 TCEA3 PTH1R C11orf16 PTPN3 ASPSCR1 GNGT1 BUB1B CDK2AP1 MSANTD1 JAZF1 YTHDC2 TM7SF3 LRRC10 TLN1 STIMATE-MUSTN1 LYPLAL1 AFG1L TTK ARLN NCAM1 BICD2 RAF1 PDIA4 COL8A1 CDKN2C HNRNPUL2 MKRN2OS DNAH17 NRP1 RUNX1 PBRM1 SHC1 TFEB COL15A1 KLLN ADAMTS6 TRIM46 CYP19A1 EFNA1 GSE1 TSNAXIP1 RRAS2 HHIP STK35 ACTRT2 MSRA ZER1 SIDT2 FAIM GTPBP1 GRINA TBK1 FAM13A POLR2A DNAAF10 GLYCTK AKAP8L PHGR1 EIF2B3 MIA3 MNS1 MEF2D SH3YL1 EXOSC10 DENR HOXA10-HOXA9 HOXC6 PDGFC TRIB1 PDIK1L MMP2 UQCC1 FMC1-LUC7L2 LIN9 HOXA13 PNPLA3 GORAB IGF1R KCNK17 RASSF1 ZNF101 USP3 PDE3A WASHC3 C1orf185 HOXC12 ITIH3 PRKAR1A MIXL1 EFCAB12 FLOT2 PTPDC1 DHX29 TSGA13 PPP2CA CENPX ADAM28 AAGAB GATD1 EFR3B AGAP2 KLHL18 TXNDC17 MAP3K10 FDFT1 CCDC62 RFX7 C8orf34 MLXIPL ATP6V0A1 KGD4 SELENON FAM53C PRSS38 BAP1 PPP6R3 CCDC32 GID4 STAC3 HSCB MST1 LACTB2 MASP2 NDST1 ZCCHC24 PCCB ERI1 STRADA TBX15 CTXN3 MAST4 GLIS2 MICAL2 CUL9 AGO3 RAC2 RAPGEF2 TSHZ2 CPED1 SLC22A2 FKBP8 STC2 CATSPER1 AP3B1 BHLHE41 RGS19 SMARCD2 HMGXB4 ISYNA1 SERPINC1 PPP2R5B TCEA2 CPSF3 KANSL1 DBP IDUA PTCHD3 MED24 SUN2 MYOZ2 GABARAP HSPG2 SLC22A3 ASPN RANBP10 CHRNB4 SLC38A11 TFDP1 KCTD3 FRMD8 HNRNPLL DISP2 IFT122 PARP10 TWF2 GTF2H3 NUDT8 PTPN11 TMEM175 LMBR1L STK17A ADH4 EIF4ENIF1 LRRC43 ANXA2 SPTB CAVIN4 ZNF384 ZFHX4 GLT8D1 TIPE3 ARL3 MRAS NMU EZH1 TMEM214 PPFIA1 CIITA WNT3 RFLNB DGKQ CNKSR1 BAZ1B AGBL5 TMEM9B ZNF678 TRIM41 SNUPN RAD51B MED31 TET2 XKR9 SIX4 STIMATE SHMT1 CCSER2 TSEN2 CADM4 HSF1 FIRRM MNAT1 ZSWIM4 VGLL4 AFF3 RNF214 ANO10 TCN2 G3BP2 ENDOG IAH1 SPON2 DCAF5 INSR AKAP8 POMC TNFSF12 MTOR TEX46 ZBTB4 USP49 RPL13 C1orf105 NCR3LG1 SPG7 BCL7A MEGF8 NID2 CENPP PCNX1 GPT2 APOL3 CXXC1 EPN1 JMJD7-PLA2G4B TRMT112 PPIP5K2 UBE2L6 SLC35E4 CRYBG2 PLA2R1 USP19 GDF5 CCDC51 RSRC2 RABEPK CAPRIN2 DYNLL1 MRPS7 SWT1 CNTNAP1 SLC35D4 SCAP NLGN2 UNC50 ARRDC2 PPP1R3B NID1 NISCH GDF9 TLR9 RAPSN IQCH ALG9 GAS6 AVL9 STAT3 ATP1B2 BMF ABCB9 TNFSF12-TNFSF13 ASTN2 TMEM40 LAMB2 SNX10 DOT1L SEMA6D TTC28 SLC30A10 SEMA3G TPPP3 TNFRSF25 TOM1L2 CD79B FGF2 BRD4 XRCC5 DMC1 ATL3 PSMC5 PAQR7 LRFN5 MSL2 PTPN12 FUT2 SUSD5 PSMD12 COL24A1 COL5A3 HSPB2 COPS3 CREB3L3 ZMIZ1 TMEM171 SMAD3 CDK7 NCLN MRPL28 QARS1 F2R FNDC3B ATP6V0A2 SLC44A2 RETREG3 VASN PEMT PGPEP1 TNS2 LKAAEAR1 ATPAF2 FKBP2 C19orf38 MEST FANCE SLC25A22 CCND3 TMEM81 SLC35F5 USE1 RARB CEND1 LSMEM2 HDGFL2 FGF21 KCNK4 QTRT1 THBS1 PIK3C2B TAB1 TNFSF13 GNL3 NSG2 DNPH1 ROBO1 WDR82 CDK4 ARMC7 ELOVL7 RPL30 CTCFL TRIP11 AMACR PIGC IFT54 RPAP1 SLBP KCNH6 CNFN DNM2 DNAJC27 SCUBE2 ARMH4 FLT1 HOXA6 DRG2 ATF5 ALKBH5 MTA2 MMP21 HDGFL1 PPP2R3A SCAI AUNIP TOP1 GZMA RUNX2 NPR2 NUP85 COBLL1 PLA2G4B FFAR4 OTUD4 PPP2R2A ITGA7 MMP16 WDR97 LIMK2 DOCK3 COA5 CIMIP7 TRIM8 DDX42 CTIF COL11A1 ZNF143 KRTCAP2 DNAJA3 SCAMP5 FTO CDKAL1 GATA4 GRB2 DPP10 TBX4 MAPKBP1 PI4K2B RILPL1 C11orf52 GPR26 WEE1 SFI1 MOXD1 AFF4 TSPAN8 KBTBD2 EGFL7 LAMA4 U2AF2 RNF185 SART1 ZNF790 ZNF428 RFTN2 LPIN3 UBE2O SLC22A10 ARIH2 IHO1 CNTN2 DGAT1 DALRD3 SAMD4A ZNF423 HMOX2 MARCHF5 SLC25A20 RNF8 NME9 EHD4 ITIH4 VEPH1 TRIM33 METTL1 ARHGAP27 SMIM23 RNPS1 MAST3 SDR9C7 ZNF593 AMIGO3 ERICH5 DIS3L2 BNIP1 RAD54L2 IL31RA ACTR10 DNMT3A DNAJC5 ZNF516 CNOT6L MYLK3 NICN1 ZNF585A EDNRA SLCO6A1 CREBRF KMT5A NES KCNK7 CLCN6 NF1 PYDC1 IVNS1ABP PLEKHG4 PAM PDLIM1 LTBP3 ESRRA C16orf96 ZNF75A SCGB2A2 SCGB1A1 SPP2 DAP3 POLD3 ZNF566 CENPT

Column: pone.0361601.s006.xlsx-Supplementary_Table_6-Unnamed_9
Genes (1444): LTO1 PSKH1 IDUA STAT5B SPPL2C MYH6 GRB2 TRIM46 DRG2 GGA3 TRIM32 LLGL1 ACADVL DMC1 HOXB2 DNPH1 REV1 FOXA3 PPP6C TIGD2 ANXA5 PLD1 TMEM60 IFT122 LY75 SGIP1 ALS2CL ZNF318 ITGB3 IL31 IRGQ NUP155 PPP2R2A JAZF1 KDM3B ABCG4 SART1 MRPL38 GPR26 EEF1B2 CCZ1B FRMD8 COPB1 PAPPA2 EIF2B1 MYLK3 DNASE1L3 ACTRT2 INVS PLCE1 DRC3 SOWAHA TMED2 LEAP2 ABCA1 TLN1 ROBO1 BSN UQCC3 TREX1 INSR THBS3 JMJD4 DISP2 PROX1 DTNB MOXD1 AQP1 DENND2B TYRO3 DHX29 HDAC5 SSBP4 BICC1 IGFBP3 QRICH2 PPP2CA TLCD2 STK35 GDF9 RPAP1 QTRT1 CNTN2 DIS3L2 HSPA4 CRYBG2 ZNF75A SIPA1 SEMA3D MED9 IRX1 KCNK17 MNS1 PCNX1 TCN2 PLAAT5 CORO7-PAM16 IGF2BP2 DAB2IP PPP1R3B MLX ZNF585A SLC22A10 SEZ6 ESYT3 EDNRA ZNF516 CCDC62 HOXA4 FKBP2 MITF NNT MSMO1 ZNF460 HERC1 CFTR TMT1B SELENOM HOXC9 CDX2 PARP10 INPP5J TBX15 IGF1 COL24A1 SCGB2A2 LMX1B MECOM KCNRG EVPLL CYP2R1 TRMT112 YTHDC2 DCUN1D2 ACOXL VCAN SLBP CNTLN CDKN2A SLC38A11 PLCB3 ELMO3 SLC39A8 ARID4A CDK4 SNX10 MELTF ZNF678 ITGB8 NADK2 ZMYND10 PEAR1 SCEL TOM1L2 FGFR4 IFFO1 RPL30 KCNK7 CFAP44 ABLIM3 ZNRF3 MED15 C1orf185 ZNF354C CDIP1 NF1 OPLAH CCSER2 FBF1 CCDC51 HAUS8 LPL EBF2 COPA RIC8B FILIP1L ZNF385A HOXC11 CMIP NUP37 UBE2O OMG OGN TNFRSF19 MKRN2OS ANO10 MARCHF5 ZNF800 TNKS CCDC117 ODF2L SLC43A1 DDB2 PACC1 QRICH1 SEPSECS NSF CALR EGFL7 COPS3 TMEM165 KLF13 BAP1 MUC1 EDEM2 MAGI2 JPH4 NEIL2 TSEN2 MPV17L2 IGF2 AMY2B HMGCS2 SMG6 TFEB DCP1B HSCB PINX1 HMOX2 FIRRM PTPN23 CRIP3 CCDC157 KCNK4 GNGT1 EVI2B PGPEP1 RGS12 IQCH LEPR PBRM1 NUDT8 STAG1 PTCHD3 RAB26 GORAB COL7A1 KDM1A AP3B1 SUN2 CYP19A1 IL12RB1 MTREX ROCK2 VANGL2 DNAL4 ANXA2R GDF2 METTL21A SYNGR1 MLXIP RHO NPR2 SLC22A3 UBE2G1 CFAP65 ISYNA1 HOXA9 ZMIZ1 CIC ZCCHC8 CYP27B1 PITPNB PAM ALAS1 CLSPN AKT2 PLA2G3 STIMATE-MUSTN1 OR13J1 CORO7 HOXA2 ABCE1 GSK3A MAP2K2 TOMM22 FANCE JADE2 VPS13C SYCE2 HSPB2 ACP2 CABLES1 PDCD6IP NOC2L SIDT2 XKR9 DEFB135 RARB FAM13A CLCA2 ABCB9 ZBTB35 GIN1 TMEM8B ERG PLPP1 KPNA3 NIM1K TRIM33 ITIH1 TKT BCL7A ZNF366 FNDC3A GRB10 BSCL2 ZNF341 EPRS1 TRIM47 NCR3LG1 NFIX MGA PLEKHG3 CPA5 TBX2 ANAPC10 GRB14 KLHL18 IQCN PALM2AKAP2 SIX5 AHNAK MEGF8 ZNF35 TSPAN8 SCAI FOXN1 ADAMTS8 COBLL1 MCOLN2 AVIL MTMR9 WARS2 MPHOSPH9 DLAT AGO3 FANCL DDX42 CUL9 HMGXB4 CARD9 ELOVL7 GTF2H3 FAM167A MSL2 SLC2A10 RFX4 DALRD3 GAK PI4K2B PPP2R5B IAH1 ACOT12 RPS23 C3orf18 POLD3 IHO1 DDX55 DDX17 TOP3A EDC4 ATP6V0A2 TEX46 IZUMO1 ATL3 FDXR TMEM245 RSPO3 XKR6 KIF11 LY86 IL20RB TPM2 SAMD4A BECN1 F2R KLHL5 CISH TNFSF12-TNFSF13 AKAP11 TFG TM7SF3 VEGFA GLYCTK CFH POR TTC12 STRADA NFE2L2 GIMAP7 CDHR4 PDE12 DOCK6 EHBP1L1 DGAT1 PEMT STMN1 HHIP DNAH17 CACNA2D2 ZDHHC11B SNRK IFT38 RPS6KA5 MYOZ2 CLIP1 SRL SIK2 NEK6 SDHD ATP2B4 TACC2 C22orf31 HSPA2 TBXT ARMC8 NOL8 ARID5B BARX1 AMT SHROOM1 MAST4 HSPG2 FLT1 CLIC5 GRINA SLC25A22 P3H4 HOXD1 SMARCD2 USP19 RAD54L2 PLEKHM1 ARID5A RIPOR1 CCDC106 CREBZF CASQ1 CNOT6L IRF2BP1 APEH ADAMTS9 SERPINC1 ZNF664 HOXC5 CDK2AP1 MEIS1 CCDC71L ASPSCR1 SLC25A19 GLS2 HARS2 ZFP91 HSPA6 CEBPA PCK1 MBD4 TUT1 METTL1 APOL3 PINLYP FUS SMARCA4 GID4 HOXA10 CCDC136 NID1 RFTN2 AGO1 TRAIP TMEM214 CCDC88B SLC26A1 CC2D1A TMIGD2 MST1 MVP CXXC5 ZNF790 ALG10 MTFR1L BCL7B CYBRD1 PHGR1 PARP8 TSHZ2 PPARG RSPH6A DCAF5 SPICE1 PATZ1 H6PD NSD1 ESRRA TPPP3 ROM1 MSANTD1 RNF20 ITGA7 FUT2 TMEM145 CRISPLD1 SNAP47 TSFM BMAL2 BLK OMD TMEM53 RFLNB BCKDHB KNL1 RABEPK PPP2R1B TTC28 EMX2 PKD1 MLNR TNFAIP8 KCNQ1 RAPGEF2 TCTA TSNAXIP1 DGKQ NCOA1 DTX1 DSTYK HINT3 GFY ZNF652 NRP1 CATSPER4 AGO4 PEA15 GATD1 SLC13A2 LRRC43 NICN1 PTCH2 PSMB3 NKAPD1 TMEM40 PIK3C2B ANKK1 MKRN2 CSKMT CYTIP FUT1 PTGDR IRX6 STXBP4 TEX9 VRK2 CCND1 COQ8A TOMM40 SP5 SOST LAMA4 PDCL2 ITIH3 ADH6 BCL2L11 ZNF566 WDR82 MYO3B RUFY4 DNMT3A HTR1D ZSWIM4 FRS3 NUP85 ADCY3 TOP1 PEPD ARPP21 ILF3 TTK CTSB UBA7 EMILIN2 NENF LAT2 CCND3 AKAP8L GAS6 SFXN2 KGD4 CREBRF ZHX3 SLC30A10 TBC1D28 TNFSF13 MTRFR SNUPN NID2 MTA2 CPSF3 LTK SLC25A21 NFE2L3 PSMC5 ZFHX4 STAT5A DYNLL1 C8orf58 C11orf16 ZNF891 FLCN CD79B H1-7 LOXL1 CDC25C FTO MPRIP PRRX1 AAGAB RTRAF EFR3B SPTBN5 TENM4 LCTL PAM16 RP1L1 NSMCE2 CTCFL DENR HSD11B2 AMACR DUSP18 SACK1E RASSF9 NSG2 C1orf105 KRTCAP2 MAPKBP1 TCF7L2 CACNA1S CCDC12 LY75-CD302 SMTN ATP8A1 USP3 ZNF263 BRD4 MTOR PLPPR3 ZCCHC10 U2SURP LRRN4CL DRD2 CHRNB4 RPS6KA4 RMDN3 XRCC1 MACIR KCNT2 ABI3BP CEP70 SPTB MEF2D EML3 TNS2 RAD51 RBL2 TRIM41 FLII RUNX2 TCEA2 DHRS13 SPRYD3 CNTNAP1 KANSL1 NBEAL2 ARL17B MIXL1 ATIC CEND1 DBP HOXC13 HSPBP1 ADAMTS10 C1orf216 SLC22A2 LSMEM2 DNAJA3 CTDNEP1 CADM4 PCM1 CIITA CDK7 GCDH PLCG1 HDGFL2 PSMA3 TRIM65 BBX EFNA1 SPATA12 RUNX1 IKBIP NCSTN GLT8D1 CARMIL2 TSGA13 WT1 DCP1A ZNF143 TMEM175 PITPNM2 BMP2 UNC50 AZU1 ARHGAP27 TCTN2 ADAMTS6 ZNF423 WNT4 COL6A2 GATA4 TNFRSF25 HOXA11 PTPN11 DCAF8 TBX18 POM121 MMP2 RPL23 TBK1 GSE1 SRD5A3 DEFB134 CCDC32 ZNF799 MCC CREB3L2 PTPRG ARHGEF26 MEST OTUD4 DNAJB1 MMP28 SEH1L SFI1 DNAH1 GLIS2 WIPI1 ADAMTS2 DCAF7 RNF8 MRPS24 DOT1L CYTL1 EXOSC10 LYG2 ITGA9 CCDC92 PRAG1 CIMIP7 NES HNRNPUL2 OAS2 COP1 MDH2 CAVIN4 KIAA0586 PTPN3 PDIK1L FKBP8 PML RNF123 ACVR1C IPPK NLRP9 SEMA3G WIZ TMEM81 TMEM131 DCXR UBE2D4 MAPT SOAT2 SETBP1 SPON2 DPY19L3 HDIP1 RAB11B SHARPIN LIN9 KLHDC8B CCDC146 RPL13 ELL DIABLO RHOA RSBN1L PDGFC TFDP1 SELENON PDE3B SLC35E4 HNRNPLL DAG1 UBE2L6 PRUNE1 LUZP1 COL8A2 FFAR4 SPOUT1 EFNB2 LRP8 TIMP4 WASHC3 GAPVD1 IGF1R KCNJ15 NCAM1 DPP10 SPHK1 PHTF2 TCEA3 SIDT1 PLD3 NDUFS2 COL5A3 DYM ZFP36L1 FTCD ZFP36L2 PAQR7 SREBF1 BNC2 ZER1 AKAP8 ARRDC2 TOM1 JMJD7-PLA2G4B PNPLA2 SSRP1 SMAD3 CNKSR1 RANBP3L CLCN6 PLAG1 NDUFS3 LMBR1L BNIP1 SCGB1A1 STAC3 MRPL28 RAI1 ASCL3 IFT54 MNAT1 MRAS ZNF428 NMU SLC36A3 ATOSA HSPA5 PYDC1 ARHGAP21 SFMBT1 ARL3 UQCRQ HEMK1 RNF185 TXNDC17 ADH4 NPR3 KCNN3 HECW2 AFG1L SHMT1 ME3 MPDU1 NMRAL1 ATF5 RAF1 NLGN2 TIPE3 SLC25A20 RAMP2 SHBG IP6K1 PDE3A PNO1 ZNF436 DNAAF10 DNAH10 PPFIA1 THRA CLOCK IVNS1ABP FOXJ1 ZNF101 EPC1 PLEKHG4 DAPK3 PHF7 FADS1 TEKT2 TRIM8 SHISA7 ATPAF2 SCUBE2 SBF2 TRIM52 OR5B2 COPG2 DLD MMP14 MSRA GZMA COA5 LYSMD4 MAP3K10 SRPK2 HMCES ANXA2 CREB3L3 NT5DC2 TNFSF12 BTRC RFX7 ERP44 RBBP5 RBPJ SLC66A3 SUFU SIK3 CELF1 PDE8B SBNO1 KBTBD2 CXCR2 HDGFL1 BRD1 CRADD TRAF7 ZSWIM6 MACROD1 CDC42EP3 POMC ZNF471 PDLIM1 CENPP FN1 RFT1 HERC3 H1-8 OPRL1 VGLL4 THOC5 PIK3IP1 CDKAL1 GPS2 KNTC1 C11orf52 SCAP CD274 LACTB2 PPP1R21 ARIH2 POLR2A MYO9B SCAMP5 PIH1D2 C8orf34 BRD3 CMKLR2 CMSS1 TBC1D13 PIGC RAPSN PRKAR1A NFATC1 RFNG BOP1 DNAJC5 PNKD MED31 YBX2 KMT5A TBX4 CUX1 LTBP2 MIA3 PPIP5K2 OR2W3 CNTROB CTXN3 ASB8 SMAD2 NUDT6 PLEC SPG7 SLCO4C1 IL31RA ERF PIK3CB ATP6V0A1 ITPR2 FGF1 PDIA4 LSM4 VEGFC SWT1 DEFB136 PRR5L CPED1 OPN1SW ADAM17 P4HTM MAEA ENSA SPCS1 ASZ1 MAP1S POP5 LAMB2 ADAMTSL3 UNC13D SDHB GNL3 HLX RPUSD2 BCL2 HOXA3 COL14A1 TFAP4 ARMC7 FCHO1 TLN2 ARLN WNT3 CCDC71 RRAS2 LRP5 NISCH VPS35 TAOK1 GABARAP KLHL24 ARMH4 ABHD5 SIX4 MEF2A PLXND1 PTHLH WDR97 NDUFS4 MGAT3 HNRNPR HIP1R ZNF850 PARPBP HSD17B1 CLEC16A HOXA6 MED20 ZBTB37 MMP16 TMEM171 STAT3 HOXC6 PADI2 BHLHE41 INO80 STAB1 RANBP10 L3MBTL3 TFPI SETD2 KCNH6 NEK4 RAB3A TBL2 HYAL1 GPAA1 EHD4 PPP6R3 PRR19 MFAP2 MATN2 USE1 CALCRL SF3B2 COL15A1 WDR6 PNPLA3 SLC6A13 FDXACB1 FLNB BMF GMPPB FAIM IL17RD CENPT PRSS38 ZCCHC24 LDHA CREB1 TLR9 AGAP2 MMP21 STON1-GTF2A1L HOXA13 TBX10 LKAAEAR1 PIDD1 WEE1 HOXA7 DNM2 GTPBP1 E2F2 GFOD2 RNPS1 LCAT CXXC1 VCP SH3YL1 IARS1 GPSM1 LYPLAL1 EFCAB12 COL8A1 MLXIPL SDR9C7 PTH1R CHD3 MAST3 NCKIPSD SIPA1L1 CAPRIN2 NCLN SLC44A1 CDKN2C RILPL1 RREB1 GDF5 ZBTB4 STC2 PRKAR2A TRIM72 AKR1C1 CHST10 SRRM5 TEAD3 CYB561D2 C8orf74 CENPW TRUB1 STYXL1 BUB1B MASP2 PPP1R14B NRIP3 BBS12 VEPH1 FNDC3B C1QTNF3 SOX7 SLC12A4 HRH1 ZNF576 DLL4 IL10RB RNF214 VASN MAPKAPK3 DOCK3 LPIN3 C16orf96 REEP2 PCCA COA1 ECM2 ATP1B2 UQCC5 DNM3 KIF9 SMIM23 GMIP C19orf38 EPN1 SHC1 RPLP2 FLRT1 USP49 ANO3 CEBPG FMC1 PTPDC1 NME9 CRYAB NDUFS1 WBP2 CTDSP2 HSF1 KYAT1 EIF2B3 UBXN2A SLC38A9 EEF1G BTAF1 MICAL2 RFPL1 HOXC12 ERI1 UVSSA RACK1 COL4A2 BOLL EYA2 VPS33A PLA2R1 MAPKAP1 TRAF2 PSMB10 DCST2 AMPD3 TWF2 ASPN FAM53C TRMT11 C19orf47 EIF5B TCF4 COL4A1 CNFN ASAP2 RELA ATP6V0D1 ARL15 TSPAN4 SLC44A2 PCNX3 WDR70 AUNIP LUC7L2 TET2 EFNB3 KCTD19 PAFAH1B2 DAP3 TMEM258 CA11 TAB1 SLC35F5 SMCR8 CRHR1 AVL9 XRCC5 WNT16 ATP13A2 LRRC36 ZFAT KCNAB3 DUSP1 CPEB4 BYSL TP53 LRFN5 U2AF2 TPCN2 AMIGO3 C2CD4A G3BP2 DNAJC27 LAMB1 RSRC2 STX7 SF3A1 ELP6 PPP3R1 RPL32 IP6K2 HCAR1 UQCC1 SEMA6D STX17 BICD2 CPA1 MFHAS1 PDE4C OAF ITIH4 SLC35D4 DGLUCY ABCC10 KREMEN1 ZNF384 FGF2 TRIB1 SUSD5 COL6A1 SLC35G6 XPO7 ATG7 ACTR10 NR5A2 SPP2 OVOL1 PSMD12 PRKCD ZNF148 ASTN2 PRDM11 PLA2G4B CATSPER1 MAFF AFF4 MAMSTR RILPL2 RAD51B ABCB5 MEIS2 RASIP1 THBS2 FDFT1 CATSPERZ YWHAE STK17A PEX19 LIMK2 MED24 PPP2R3A C3orf70 KCNJ11 RASSF1 DIXDC1 ALKBH5 SLCO6A1 FLAD1 RXRG WNT2 TNRC6A ZNF593 TARDBP JMJD7 HTT FGF21 EZH1 CTIF MYO15A SSPN RFLNA GPT2 RGS19 CA9 UBALD1 AUH TBC1D10A SH3PXD2B DRG1 IPO8 EGR1 CAND2 TTC9C KCTD3 GABPB1 TULP1 TMEM9B LRRC10 USP4 AP3D1 CAVIN1 CALU ALG9 ATAD2B CLYBL BAZ1B KLLN CDADC1 INO80D CAB39L RASD1 TRIP11 ASRGL1 ZDHHC1 COL11A1 AFF3 GAL3ST1 PCCB ENDOG VPS53 CTSK INPP4A ACE RETREG3 ACTR3 OR6B1 AKTIP PTEN HOXD3 GPAM AKIP1 AFG2A SMTNL1 PRICKLE4 RNF157 ADAM28 CALCR GANAB C14orf39 LTBP3 TMCC1 PHOSPHO1 PLD6 TXNDC9 SLC22A25 TALDO1 MRPS7 EEF1AKMT3 CUEDC1 FLOT2 MTHFR ARMC2 STIMATE PPP2R5A SCYL1 HOXC4 PGAP6 MYEOV MMP24 RAC2 VPS37B SELL AGBL5 THADA CPA4 KDM5A PTPN12 ERC1 SLC22A7 FMC1-LUC7L2 EIF1AD C1QTNF7 ERICH5 THBS1 EIF4ENIF1 NDST1 KIAA1755

Column: pone.0361601.s008.xlsx-Supplementary_Table_8-Unnamed_5
Genes (68): ZCCHC8 L3MBTL3 DNAH9 BCL2L11 TCF7L2 RSPO3 FAM13A BCL2 DNMT3A FGFR4 MECOM ZMIZ1 SHLD1 LAMB1 KLF14 JAZF1 AFG2A EMILIN2 ABCA1 DTWD2 MLXIPL SLC38A11 KLF13 PPARG HOXA13 AHNAK HHIP TMCC1 RAF1 NEK4 DNM3 RFLNA SBF2 ZNRF3 MYO9B STAB1 CMIP CPEB4 IQCN MAFB GDF5 RREB1 COL11A1 DGLUCY PEPD UBALD2 DCST2 CYTL1 PLXND1 SNX10 COBLL1 VEGFA HOXA11 MRAS RFX7 WARS2 HIP1R PEMT BCKDHB BCL7A CCDC62 RBM39 EYA2 SLC39A8 MSMO1 MPHOSPH9 TSHZ2 PPP2R1B

Column: pone.0361601.s009.xlsx-Supplementary_Table_9-Supplementary_Table_9_Fine-mapping_results_from_SuSiE_and_FINEMAP_analyses_for_major_risk_regions
Genes (69): UBALD2 BCL7A STAB1 PLXND1 EMILIN2 DTWD2 EYA2 RBM39 L3MBTL3 RAF1 GDF5 PEPD NEK4 RFLNA MAFB RAI1 DNM3 DGLUCY DNAH9 WARS2 COBLL1 ABCA1 SLC39A8 BCL2L11 HOXC13 MSMO1 DNMT3A FGFR4 JAZF1 ZMIZ1 MLXIPL RSPO3 RREB1 SBF2 PPP2R1B KLF14 PPARG VEGFA ZNRF3 MYO9B CMIP ZCCHC8 TMEM60 BCKDHB MECOM PEMT HIP1R RFX7 DNAH10 SHLD1 CPEB4 HOXA13 SLC22A3 AFG2A SLC38A11 CYTL1 TCF7L2 LAMB1 BCL2 AHNAK HHIP PRKAR2A FAM13A TSHZ2 CCDC62 MRAS HOXA11 DCST2 MPHOSPH9

Column: pone.0361601.s009.xlsx-Prioritized_variants-Prioritized_fine-mapping_variants_consensus_SNPs_or_mean_PP_0_95
Genes (20): AFG2A SLC39A8 DCST2 MAFB BCL2 RAI1 SLC38A11 RSPO3 HIP1R DNAH10 DNAH9 CCDC62 GDF5 CYTL1 BCL2L11 PPARG MRAS MPHOSPH9 MECOM COBLL1

Column: pone.0361601.s011.xlsx-Supplementary_Table_11-Supplementary_Table_11_Overlapping_FUSION_TWAS_and_FOCUS_credible-set_signals
Genes (120): MKRN2 PAM16 SPAG4 PRKCD DDX55 HCAR2 NDUFAF3 PPP1R3B OMD GID4 MYO9B CPEB4 PLXND1 TOM1L2 WARS2 OTUD4 EFR3B SOX7 CLOCK LAMB1 MTMR9 NCKIPSD PHTF2 TIMM8B FAM13A RSBN1L TMEM60 RILPL2 ZCCHC24 DALRD3 VASN SPRY1 TMEM165 CDIP1 ANAPC10 OGN DIABLO SLC25A19 SIK2 SREBF1 CEND1 PPP2R1B OGFOD2 TCTA PBRM1 SNX10 PRAG1 HMOX2 C3orf62 RAF1 CORO7 ATP6V0A2 PNPLA2 P4HTM BHLHE41 CALCRL ERI1 SRD5A3 MIF4GD FDXACB1 QRICH1 ZBTB7B RASD1 IPPK HAUS8 NKAPD1 RPS6KA5 SLC22A3 NSG2 CRACR2B EMILIN2 GLYCTK NISCH IQCN SBNO1 SDHD DRC3 PPARG DENR CTSB DRG2 FDFT1 STAB1 PPIF SMCR8 VEGFB MAST3 PRKAR2A UBALD2 NFE2 TNNC1 NMRAL1 CCDC92 CRYAB TIGD2 PLXNB1 GNL3 ITIH3 L3MBTL3 POC1A RAB24 NFS1 TAF6L PEPD KLF13 UQCC1 MLXIPL NUDT16L1 HOXC4 PPL CDK2AP1 PEMT ALKBH5 NEK4 PIDD1 TCF7L2 ELOVL4 PRRX1 JAZF1 MYO15A

Column: pone.0361601.s011.xlsx-Supplementary_Table_11-Unnamed_2
Genes (121): ERI1 PPL CALCRL PPP2R1B CPEB4 MKRN2 SPAG4 SIK2 PRRX1 GLYCTK DALRD3 WARS2 NUDT16L1 NMRAL1 RAB24 RSBN1L PIDD1 TIMM8B DDX55 OGFOD2 TNNC1 PNPLA2 CCDC92 BHLHE41 FDFT1 RASD1 PAM16 TMEM60 SREBF1 PRKCD GID4 NEK4 ANAPC10 CEND1 CRYAB DRG2 LAMB1 PBRM1 ID1 ITIH3 PHTF2 SDHD HMOX2 TIGD2 PPARG FDXACB1 CRACR2B UBALD2 CORO7 OGN SBNO1 MTMR9 SLC22A3 NFE2 GNL3 PPP1R3B POC1A TMEM165 OMD PPIF UQCC1 PRKAR2A NSG2 JAZF1 VASN HCAR2 VEGFB NCKIPSD NISCH PEMT NDUFAF3 ATP6V0A2 SNX10 MIF4GD CDK2AP1 MAST3 TCF7L2 ZCCHC24 DRC3 P4HTM DIABLO ZBTB7B ALKBH5 TCTA PLXND1 L3MBTL3 CDIP1 HAUS8 SRD5A3 CLOCK NKAPD1 SLC25A19 MYO15A TAF6L MLXIPL NFS1 KLF13 RPS6KA5 SOX7 PRAG1 EFR3B FAM13A RAF1 PLXNB1 STAB1 EMILIN2 IPPK DENR QRICH1 CTSB ELOVL4 TOM1L2 SMCR8 SPRY1 PEPD MYO9B OTUD4 HOXC4 IQCN RILPL2 C3orf62

Column: pone.0361601.s012.xlsx-Supplementary_Table_12-Ensembl_gene_ID
Genes (294): PPP2R5A CRIP3 TMEM165 CORO7 RREB1 RASD1 PEMT RNF185 BLK GRB2 TNFAIP8 EYA2 MNS1 PHTF2 TLR9 IGF2BP2 KLF13 STAT5B GATA4 AHNAK GNL3 STC2 ABCB9 TCEA2 SSPN CMIP UQCC1 CTSB DNM3 MEF2D RHOA CSKMT STIMATE RAI1 CD79B ASZ1 DEFB134 DEFB136 PDE4C STIMATE-MUSTN1 EBF2 KIF9 KANSL1 ZNF318 SREBF1 TOP1 PITPNM2 FLRT1 ALAS1 ITGA9 HMOX2 HSPA4 SLC22A3 STAB1 PLEKHM1 PLCG1 PIH1D2 BARX1 CALCR NT5DC2 DNAH10 DALRD3 HAUS8 SPPL2C NEIL2 WNT2 CORO7-PAM16 ERI1 SBF2 EEF1G PIGC CYP19A1 PHF7 MRPS7 MYO9B MBD4 NMU ARID4A ARHGAP27 JMJD7 SLC25A22 ABCA1 RELA HOXC5 PAM CABLES1 ZNF664 ATP6V0A2 TRIB1 HOXC4 DRG2 MPV17L2 TUT1 CALCRL HHIP TOM1L2 RP1L1 RPS6KA5 P4HTM RAF1 WDR6 IQCN NKAPD1 C8orf74 ABCE1 SHMT1 PRKAR2A DLAT HOXA6 ZNRF3 QRICH1 L3MBTL3 COL11A1 ELP6 TALDO1 PPP1R3B GID4 SPTBN5 ATPAF2 DAG1 FDXACB1 SCAP BAZ1B SEMA3G MYEOV TBX15 PPP2R1B MFHAS1 GDF5 H6PD FAM167A GORAB PINX1 ACTRT2 OTUD4 C1orf105 SLC38A11 ROM1 ZMIZ1 NEK4 ITPR2 CRHR1 SLCO4C1 LIMK2 RFX7 PAM16 PSMA3 ITIH4 ALKBH5 DGLUCY CENPT KNTC1 FDFT1 MAPT PHGR1 SMCR8 PLCB3 KCNK4 TFPI SOX7 GATD1 TPPP3 FAM13A MACROD1 TMEM175 RFX4 UQCC5 CCDC12 MED9 SLC25A20 NBEAL2 HCAR1 TIMP4 ZDHHC1 VASN ZSWIM6 NID2 MTMR9 MTA2 SNRK HOXC12 HOXA9 FGFR4 MLXIPL SFMBT1 LAMB1 AFF3 WT1 PLXND1 ALG9 TRIM41 CEBPA RRAS2 SIPA1 PNPLA2 TMCC1 PTPN23 MKRN2 BCKDHB TWF2 NMRAL1 DNAJA3 EHD4 SDHD HSD11B2 WDR82 RILPL2 CDK2AP1 MAPKBP1 TCF7L2 TMEM60 MRAS HSPB2 ARID5B COBLL1 BICD2 HOXA7 RBPJ ZHX3 ITIH3 KCNJ15 CCDC92 TKT BCL7A GANAB SLC25A19 MTRFR CLIP1 PPARG MPHOSPH9 GLIS2 RSBN1L CDIP1 DENR IFT122 IPPK DIXDC1 SNX10 GRB14 IP6K2 PRR5L WARS2 LBHD1 DRC3 JAZF1 ARIH2 ITIH1 SLC38A9 KLHL18 SCGB1A1 PTH1R HOXA3 BAP1 TSHZ2 SBNO1 DNAH1 MLXIP CRYAB HOXC6 MSRA DNMT3A PTPN12 RSPO3 EEF1B2 PEPD ACTR10 TBX18 XKR6 TBL2 PBRM1 DYM PIDD1 TCTN2 AMPD3 RNF157 PACC1 SETD2 C11orf52 PDCL2 SRD5A3 WNT3 CPEB4 NISCH LRRC36 EML3 USP19 HOXC13 INSR CLOCK SETBP1 SLC22A7 HOXC9 MYO15A MEIS1

Column: pone.0361601.s012.xlsx-Supplementary_Table_12-Gene_symbol
Genes (295): HSPB2 PIDD1 BAP1 GNL3 SNRK SBF2 SSPN DNMT3A TWF2 PPARG SFMBT1 NMU TMEM60 RNF185 PIGC PHTF2 CLOCK WDR6 RRAS2 TBL2 ELP6 KCNK4 EEF1G IPPK RILPL2 DALRD3 DRG2 SLC22A3 WNT3 TMCC1 IP6K2 FAM13A PHF7 NEIL2 NBEAL2 MRPS7 KANSL1 NMRAL1 MRAS SHMT1 RSPO3 CCDC12 IGF2BP2 PEPD HOXC5 ARHGAP27 GATA4 PIH1D2 ITGA9 PHGR1 MTRFR MACROD1 DNM3 PLCG1 CRYAB FGFR4 RSBN1L CYP19A1 FLRT1 CEBPA WNT2 MLXIPL NEK4 HOXA3 UQCC5 UQCC1 TRIM41 ROM1 HOXA9 PPP2R5A HOXA7 ARID4A HCAR1 MBD4 AMPD3 DGLUCY HOXA6 ABCB9 DENR ITPR2 MKRN2 CCDC92 TFPI KLHL18 DEFB136 RFLNA COL11A1 BCL7A HMOX2 MTA2 ALAS1 PDCL2 ZNF318 DIXDC1 CORO7-PAM16 PBRM1 FDFT1 RPS6KA5 PLEKHM1 SMCR8 JAZF1 PAM16 CRHR1 BAZ1B CD79B MNS1 KCNJ15 FDXACB1 BCKDHB ZHX3 IQCN DNAH1 SPPL2C NID2 SCGB1A1 SCAP TBX15 CORO7 RREB1 RBPJ NT5DC2 FAM167A ERI1 TLR9 ACTR10 TNFAIP8 ZMIZ1 TCEA2 SLC25A20 SDHD PLXND1 HOXC13 SETD2 TSHZ2 CTSB TRIB1 VASN TCTN2 DLAT MFHAS1 PLCB3 ZNRF3 TOM1L2 P4HTM PTPN12 MLXIP PTH1R XKR6 RELA SLC25A22 CABLES1 SLC25A19 ZDHHC1 WT1 ZSWIM6 SRD5A3 MAPKBP1 PRKAR2A STIMATE-MUSTN1 RFX4 C1orf105 LAMB1 CENPT RASD1 TUT1 WDR82 EYA2 ABCA1 KNTC1 HOXC12 PRR5L PPP1R3B GDF5 ATP6V0A2 PALM2AKAP2 TKT RP1L1 ACTRT2 ARIH2 CPEB4 ALKBH5 RFX7 MSRA SETBP1 DRC3 TMEM175 ALG9 HSPA4 HOXC9 AFF3 EHD4 BLK HHIP MEF2D MYO15A SREBF1 EEF1B2 SOX7 PACC1 ITIH1 LRRC36 CALCRL INSR TMEM165 TPPP3 OTUD4 MYEOV GRB2 NISCH CLIP1 TCF7L2 HAUS8 MED9 C8orf74 CRIP3 TIMP4 ABCE1 HOXC4 PPP2R1B JMJD7 GID4 MPV17L2 ITIH3 CMIP DYM GATD1 EML3 PINX1 IFT122 PSMA3 SEMA3G LIMK2 USP19 PITPNM2 AHNAK HOXC6 SPTBN5 DEFB134 BARX1 CDIP1 COBLL1 H6PD MAPT NKAPD1 MTMR9 MYO9B SNX10 GORAB PEMT TOP1 RNF157 RAI1 STAB1 PAM KIF9 SBNO1 SLC38A9 QRICH1 ATPAF2 SLC22A7 WARS2 PDE4C ITIH4 GLIS2 KLF13 GANAB DAG1 ARID5B STAT5B L3MBTL3 STIMATE TALDO1 CSKMT DNAH10 MEIS1 C11orf52 STC2 RAF1 PTPN23 GRB14 BICD2 CALCR CDK2AP1 DNAJA3 HSD11B2 SLC38A11 SIPA1 RHOA ASZ1 TBX18 EBF2 PNPLA2 SLCO4C1 MPHOSPH9 ZNF664
